Paper: PMC8218487 (part 1 of 2)
Source: Rummagene, which extracts columns of genes from supplementary tables. Genes are given as human symbols even where the study used another organism, and not in the table's order.

Column: 12915_2021_1056_MOESM11_ESM.txt--H_GeneID; 12915_2021_1056_MOESM11_ESM.txt--H_Gene_name; 12915_2021_1056_MOESM11_ESM.txt--Macaque_Gene_name
Caption: DE analysis of known male (n=6) and female (n=5) human placentas. A total of **11**  Additional file 11. Significant DEGs in male versus female human bulk placenta
Genes (11): CCK, DDX3Y, EIF1AY, EPYC, KDM5D, NLGN4Y, RPS4Y1, SRY, USP9Y, UTY, ZFY

Column: 12915_2021_1056_MOESM8_ESM.txt--H_Gene_ID
Caption: than mouse (Additional file 1: Fig. S4A, B; Additional file 7). A total of 17**8**  Additional file 8. TPM-based human versus rhesus placenta DEGs
Genes (1781): AADACL2, AADAT, ABCA5, ABCB4, ABCB6, ABCB8, ABCB9, ABCC3, ABCC9, ABCD3, ABHD12B, ABHD3, ABI3BP, ABLIM1, ABTB2, ACACA, ACACB, ACAD9, ACADVL, ACAP1, ACHE, ACKR4, ACOT6, ACOX3, ACP3, ACP5, ACSM4, ACTA1, ACYP2, ADAM12, ADAM21, ADAMTS18, ADAMTS19, ADAMTS6, ADAMTS7, ADAT1, ADCK5, ADCY1, ADCY2, ADCY3, ADCY9, ADGRB1, ADGRE1, ADGRF3, ADGRG1, ADGRL3, ADGRV1, ADI1, ADORA2B, ADPRHL1, ADRA2A, ADRA2C, AFF1, AFF3, AFMID, AGK, AGO2, AGXT, AGXT2, AIFM2, AIFM3, AIM2, AIRE, AK8, AK9, AKAP19, AKNAD1, AKR1B1, ALAD, ALAS1, ALDH1L1, ALDH4A1, ALDOC, ALLC, ALMS1, ALOX5, ALPL, ALS2CL, AMHR2, ANGPT1, ANGPT2, ANGPTL4, ANGPTL7, ANK3, ANKMY1, ANKRD33, ANKRD33B, ANKRD53, ANKRD55, ANKRD6, ANKRD65, ANXA6, ANXA9, AOX1, AP1AR, AP1M2, APLP1, APOA1, APOBR, APOC1, APOD, APOM, AQP3, AREG, ARFGEF3, ARHGAP22, ARHGAP23, ARHGAP25, ARHGAP42, ARHGAP44, ARHGEF16, ARHGEF28, ARHGEF37, ARHGEF38, ARHGEF5, ARID1B, ARL11, ARL14EP, ARL3, ARL4D, ARL5A, ARMC12, ARMH1, ARNT2, ARPC5L, ARSA, ART5, ARTN, AS3MT, ASAH1, ASAP1, ASB2, ASB5, ASCL2, ASCL4, ASGR1, ASIC3, ASNS, ASPN, ASPSCR1, ASRGL1, ASTN2, ASXL3, ATF7IP, ATG9B, ATM, ATP10B, ATP10D, ATP1B1, ATP23, ATP2A1, ATP2C2, ATP5MF, ATP5MJ, ATP5PD, ATP6V1F, ATP6V1G1, ATP7B, ATP8B4, ATP9B, ATPSCKMT, ATRAID, ATXN1, AUTS2, AVIL, AZIN1, B2M, B3GNT7, B4GALNT2, BAALC, BAZ2B, BBOF1, BCAR1, BCCIP, BCL2L15, BDNF, BEST1, BICD1, BICDL2, BIK, BIN1, BIN2, BIRC6, BLNK, BLOC1S2, BLOC1S6, BMAL2, BMF, BMP6, BMP7, BOK, BPGM, BPIFB1, BRDT, BRICD5, BRWD1, BTLA, BTN3A1, C12orf56, C12orf75, C15orf62, C18orf54, C1GALT1, C1QC, C1QTNF4, C1QTNF7, C1orf185, C1orf21, C21orf58, C2CD3, C2orf72, C2orf76, C2orf92, C3orf52, C3orf62, C4orf33, C5orf34, C5orf63, C6orf163, C7, C9, C9orf152, CA10, CA12, CA8, CABLES1, CACNA1A, CACNA1C, CACNA1D, CACNA2D2, CACUL1, CALB1, CALHM4, CAMKK1, CAMLG, CAMP, CAP2, CAPG, CAPN12, CAPN5, CAPS2, CARD14, CARMIL2, CARNMT1, CASR, CATSPER4, CATSPERB, CATSPERZ, CBLN3, CBR3, CC2D2A, CCDC107, CCDC125, CCDC149, CCDC152, CCDC154, CCDC17, CCDC170, CCDC171, CCDC200, CCDC3, CCDC33, CCDC54, CCDC68, CCDC69, CCDC8, CCDC85C, CCDC88A, CCDC9B, CCK, CCL2, CCL28, CCNE1, CCR3, CCR7, CCRL2, CD14, CD244, CD28, CD300LG, CD38, CD48, CD52, CD5L, CD72, CD80, CD9, CDC26, CDC50B, CDH1, CDH2, CDH3, CDH8, CDHR5, CDK18, CDK20, CDK6, CDR2, CELSR1, CEMIP2, CENPT, CEP152, CEP350, CEP89, CERK, CERS3, CERS4, CETN3, CFAP144, CFAP418, CFAP54, CGA, CHAC2, CHAD, CHAF1A, CHCHD1, CHD7, CHD9, CHIT1, CHMP5, CHODL, CHP2, CHRNB1, CHRNE, CHST1, CHST2, CHST3, CHTF18, CIB1, CIDEC, CILP, CISD2, CITED4, CLCN2, CLDN1, CLDN11, CLDN19, CLDN3, CLDN4, CLDN5, CLEC3B, CLHC1, CLIC5, CLIP1, CLIP2, CLRN1, CLSTN1, CLSTN3, CLVS1, CMPK2, CMYA5, CNDP1, CNDP2, CNGA1, CNGB1, CNIH3, CNOT1, CNTN2, CNTN4, COASY, COL12A1, COL15A1, COL17A1, COL1A1, COL28A1, COL6A3, COL8A1, COLEC10, COQ7, CORO2A, COX20, COXFA4L2, CPED1, CPNE5, CPNE7, CPS1, CR1, CRABP1, CRABP2, CRACD, CREG2, CRHBP, CRIM1, CRISPLD1, CRLF1, CRMP1, CROT, CRX, CRYBA2, CSMD1, CSNK2A2, CSRP1, CST7, CTH, CTSH, CUBN, CUL7, CX3CL1, CXCL6, CXCR2, CXCR5, CXCR6, CYB561, CYBA, CYP19A1, CYP24A1, CYP2S1, CYP4B1, CYP8B1, CYRIA, CYSRT1, CYTL1, CYYR1, CZIB, DAAM2, DACT2, DAPK1, DAZAP1, DCP1B, DDC, DDIT4L, DDR1, DDX59, DDX60, DECR1, DEMA1, DENND3, DENND4C, DENND6B, DEPDC1B, DERL3, DGKG, DGKH, DGKI, DGLUCY, DHRS2, DIPK1B, DLEU7, DLGAP2, DLK1, DLX4, DMTN, DMXL2, DNA2, DNAAF1, DNAH1, DNAI1, DNAI4, DNAJB13, DNAJC17, DNAJC25, DNASE1L2, DNASE2B, DND1, DNER, DNHD1, DNMT1, DNPH1, DOCK2, DOCK4, DONSON, DPEP3, DPH2, DPM2, DPPA4, DQX1, DRC1, DRC10, DRD4, DSC3, DSTN, DTD2, DTX4, DUOX1, DUS4L, DUSP18, DUSP5, DYNC1H1, DYNC2H1, DYNLL2, DYNLT4, DYNLT5, DYRK4, DZANK1, ECHDC2, ECRG4, ECT2, EDNRB, EEF1AKMT1, EFCAB13, EFCAB3, EFHC1, EFHD1, EFNA1, EFNA2, EFNA3, EFR3B, EGFR, EIF2S2, EIF3G, EIF4EBP1, ELOA, ELOVL4, ELOVL5, EME2, EMP2, ENAM, ENPP1, ENPP4, ENPP5, EPB41L4A, EPB41L5, EPCAM, EPDR1, EPG5, EPHA2, EPHA3, EPHA4, EPHB2, EPHB3, EPHB4, EPO, EPS8, ERICH1, ERICH3, ERLEC1, ERLIN2, ERN2, ERP44, ESPN, ESYT3, ETAA1, ETV5, EXOC4, EXOC6B, F13A1, F3, FAAH, FABP3, FABP5, FADS3, FAH, FAIM2, FAM117A, FAM124B, FAM13A, FAM162A, FAM162B, FAM169A, FAM221B, FAM229A, FAM241B, FAM3C, FAM53A, FAM81A, FAP, FARSB, FAT4, FBN2, FBXO10, FBXO15, FBXO17, FBXO2, FBXO4, FCRL2, FCRLA, FCRLB, FGD2, FGD3, FGD4, FGD5, FGF1, FGF10, FGF7, FGFR4, FIGN, FKBPL, FLRT2, FLT4, FMN1, FMNL1, FMO3, FN3K, FNBP1L, FOCAD, FOSB, FOXF2, FOXO6, FPR1, FRAS1, FREM2, FRK, FRMD3, FRMD4A, FRMD4B, FRMPD1, FRYL, FSCN3, FSIP1, FSIP2, FURIN, FZD10, FZD3, FZD7, G0S2, GAA, GABRG2, GABRG3, GADD45A, GAL, GAL3ST4, GALNS, GAR1, GAS6, GCA, GCC2, GCGR, GCHFR, GCM1, GCN1, GCNT1, GDF6, GDPD1, GGACT, GHR, GINS1, GLB1L2, GLB1L3, GLDN, GLI3, GLIS3, GLRX5, GLS2, GM2A, GNA14, GNAI1, GNAT2, GNB3, GNB4, GNG5, GNL3, GNMT, GNRH1, GP1BB, GPAT3, GPATCH11, GPBAR1, GPC1, GPD1, GPR153, GPR155, GPR171, GPR183, GPR37, GPRC5C, GPRC5D, GPT2, GPX8, GRAMD2A, GRB10, GREM2, GRIK2, GRINA, GRIP2, GRK3, GRK5, GSDMD, GSTM2, GTF2H5, GTF2I, GTF3C5, GUCA2A, GUCY1A2, GULP1, GZMA, GZMK, H1-3, H1-4, H1-5, H1-6, H2AC21, H2BC14, H2BC7, H2BC8, H3C15, H3C7, H3C8, HABP4, HACD4, HAPLN2, HAPLN3, HARS1, HAVCR2, HCK, HDAC9, HDHD3, HECTD3, HECTD4, HECW2, HERC1, HHLA1, HIF3A, HIGD1B, HINT1, HINT2, HLF, HMBS, HMCN1, HMOX1, HNRNPA2B1, HOMER2, HOOK2, HOXA1, HPCA, HPDL, HPSE, HRH2, HS3ST1, HSD11B1, HSD17B1, HSD17B6, HSD17B8, HSF4, HSH2D, HSPA14, HSPA5, HSPE1-MOB4, HSPG2, HTR2B, HTRA3, HYAL1, HYAL4, HYPK, IAPP, ICAM1, ICAM4, ICAM5, ID3, IDO2, IFI27L2, IFI44, IFT46, IGDCC4, IGF1R, IGF2, IGF2BP1, IGFBP1, IGFBP5, IGSF10, IGSF9, IL11, IL12RB1, IL12RB2, IL18BP, IL1B, IL1R2, IL1RN, IL20RA, IL31, IL33, IL33R, IL34, IL36RN, ILDR1, ILDR2, INAVA, ING2, INHA, INHBA, INKA2, INO80D, INPP5D, INPPL1, INSIG1, INSIG2, INSR, INSYN2A, INTS10, IP6K3, IPPK, IQCN, IQSEC3, IRAG1, IRAK2, IRF7, IRGQ, ISG15, ISM2, ISYNA1, ITFG2, ITGA3, ITGA4, ITGA9, ITGAE, ITGB3BP, ITGB4, ITGBL1, ITIH4, ITLN1, ITPR1, ITPR2, ITPRIP, ITPRIPL2, ITSN1, IVNS1ABP, IZUMO2, IZUMO4, JAG1, JAK2, JAZF1, JCAD, JDP2, JMJD6, JPH1, JRK, JSRP1, KAT2A, KATNIP, KAZALD1, KCNAB3, KCNC4, KCNE4, KCNG1, KCNJ13, KCNJ5, KCNK4, KCNMA1, KCTD19, KDELR3, KDM5A, KIAA1328, KIAA1549L, KIAA1614, KIF17, KIF21A, KIF22, KIF26B, KIF27, KIFC3, KISS1R, KIT, KLF2, KLHL29, KLHL3, KLHL33, KLHL41, KLK10, KLK12, KMO, KNTC1, KRT12, KRT23, KRT5, KRT7, KRTCAP2, LAMC1, LAPTM4B, LARGE2, LBX2, LCA5L, LCK, LCLAT1, LCN12, LCN2, LDHD, LDLR, LDLRAP1, LEPR, LGALS4, LGI2, LGR5, LHX2, LIFR, LINGO1, LIPA, LIPF, LIPH, LIPI, LITAF, LITAFD, LLPH, LMBR1, LMO3, LNPEP, LNX1, LNX2, LOX, LOXL2, LPAR2, LPCAT4, LPIN1, LPP, LRBA, LRIF1, LRIG3, LRMDA, LRP1, LRP2, LRP5, LRP6, LRRC4, LRRC4B, LRRC66, LRRTM2, LRRTM4, LSS, LTB4R2, LTK, LYPD3, LYPD5, LYPD6, LYPD6B, LYST, LZTS1, LZTS3, MACF1, MACROD2, MAGI1, MAL, MAL2, MALL, MAMDC2, MANF, MAP1B, MAP2K1, MAP3K13, MAP3K9, MAPDA, MAPK10, MAPK8IP1, MAPK8IP2, MASP1, MAST1, MAST4, MBD5, MBOAT1, MBOAT2, MC1R, MCCC2, MCTP1, MEA1, MECOM, MED12L, MED8, MEGF6, MEI1, METTL1, METTL18, METTL25, METTL8, MGAT2, MGLL, MGP, MICU3, MINDY4B, MIOX, MIPOL1, MLANA, MLC1, MLH3, MLLT1, MME, MMP11, MMRN1, MMRN2, MNMIP1, MOCOS, MOCS2, MON1A, MORN2, MPHOSPH9, MPV17L2, MPZL2, MRGPRG, MRM1, MRNIP, MSC, MSI1, MSMB, MST1, MST1R, MTARC2, MTCL2, MTFR2, MTNR1B, MTO1, MTUS2, MUC15, MUC20, MUC3A, MYH14, MYH15, MYH3, MYH7B, MYH9, MYO1D, MYO1F, MYO7B, MYO9A, MYOZ1, MZB1, MZT1, NAA60, NAALADL1, NAALADL2, NAB2, NALCN, NAMPT, NANOS1, NANP, NAPRT, NAPSA, NAT14, NAV3, NBAS, NBEAL1, NCAM1, NCCRP1, NCEH1, NDC1, NDRG3, NDRG4, NECTIN1, NECTIN3, NEDD4, NET1, NEURL1, NEURL1B, NF1, NFATC2, NFATC4, NFIA, NFIB, NGF, NHERF1, NHSL1, NICOL1, NIPAL1, NIPAL3, NIT2, NKAIN3, NKAIN4, NKPD1, NLRC5, NLRP10, NME1-NME2, NMNAT3, NNMT, NOG, NOL3, NOP10, NOS2, NOS3, NOTCH1, NOTCH3, NOTUM, NOVA2, NOX4, NPB, NPFFR2, NPLOC4, NPR2, NPY2R, NR1D2, NR1I3, NR2F1, NRCAM, NRN1, NRP1, NRP2, NRSN2, NSMF, NT5C2, NT5E, NTPCR, NTRK2, NUBPL, NUDT1, NUP35, NXPE4, NXPH4, OAT, ODAD3, OGDHL, OGN, OLFM1, OMD, OMG, OPLAH, OPN3, OPRK1, OR14J1, OR51E1, OR52E4, ORC6, OSBPL10, OSBPL2, OSGIN1, OSGIN2, OSR2, OVCH2, OVGP1, OXTR, P2RX6, P2RY2, P2RY6, P3H2, PABPC4L, PACS1, PADI1, PAIP2B, PALB2, PAMR1, PAPPA, PAPPA2, PAPSS2, PARD3B, PARP14, PARP3, PARP6, PATJ, PCBD1, PCBP2, PCDH1, PCDH12, PCDH17, PCDH18, PCDHGB5, PCM1, PCNX2, PCOLCE2, PCP2, PCSK5, PCSK9, PDCD5, PDE10A, PDE3B, PDE4DIP, PDE6A, PDE6G, PDF, PDK2, PDPN, PDS5A, PDZD2, PEAK1, PECR, PEG10, PELI3, PFDN6, PFN2, PGAP6, PGF, PHACTR2, PHC3, PHF24, PHLDB3, PHOSPHO2, PHYKPL, PI16, PIEZO1, PIF1, PIGH, PIGK, PIGL, PIGM, PIGN, PIK3AP1, PIK3CD, PIP5KL1, PITPNM3, PITX1, PKD1, PKD2L2, PKHD1, PKIB, PKN1, PKP3, PLA2G10, PLA2G2A, PLA2G2D, PLA2G2F, PLA2G4A, PLA2G4E, PLA2G5, PLA2G7, PLAC8, PLAU, PLCB1, PLCD3, PLCD4, PLCG2, PLCL2, PLEK, PLEK2, PLEKHF1, PLEKHH1, PLK5, PLOD2, PLPP1, PLS1, PLXDC2, PLXNA2, PLXNB1, PLXND1, PM20D2, PMEL, PNMA8A, POLM, POLR2A, PON3, POP4, POR, POU2F1, POU2F3, POU6F2, PPDPF, PPIC, PPIH, PPM1J, PPM1L, PPP1R12B, PPP1R14A, PPP1R3C, PPP1R3E, PPP1R8, PRDM11, PRDM5, PRF1, PRKAR1B, PRKAR2B, PRKCB, PRKD2, PRKG1, PRKN, PRMT3, PROS1, PROSER3, PROZ, PRPF39, PRPSAP1, PRR29, PRRG2, PRRT1B, PRSS36, PRSS53, PRSS55, PSMB2, PTGDR2, PTGER3, PTGES2, PTGFR, PTGIS, PTH2R, PTN, PTPN14, PTPN3, PTPRD, PTPRJ, PTPRO, PTPRU, PTS, PTTG1IP, PTX4, QPCT, QPRT, RAB18, RAB20, RAB36, RAB38, RAB3A, RAB3B, RABGEF1, RAD51B, RALBP1, RALGAPA1, RALGPS2, RAMP1, RANBP17, RAPGEF4, RAPGEF5, RARRES1, RASEF, RASGRF1, RASGRP1, RASGRP3, RASL10B, RASSF8, RBM20, RBM43, RBMS3, RBP7, RC3H1, RCAN2, RCAN3, RCOR2, RDH10, RDH5, REC8, RECQL5, REDIC1, REEP1, REEP4, REEP5, REL, REP15, RET, REV3L, RFTN2, RFX3, RGCC, RGS12, RGS4, RHBDD2, RHOBTB2, RHOF, RIC3, RIMS2, RIN3, RITA1, RMDN3, RMI2, RNASE4, RND2, RNF122, RNF152, RNF19B, RNF208, RNF213, RNF227, RNF5, ROBO1, ROBO2, ROBO4, ROM1, RORA, ROS1, RPP40, RPS10-NUDT3, RRAS2, RSPH6A, RTN4RL2, RTP4, RUVBL2, RWDD1, RWDD2A, RYR1, S100A1, S100A13, S100A14, S100A16, S100A2, S100A6, S100A8, S1PR2, SAMD12, SAMD14, SAMD5, SASH1, SCEL, SCG3, SCGB1A1, SCGB3A2, SCIN, SCN2B, SCN4A, SCN9A, SCUBE2, SDC4, SDCBP2, SDK2, SDR16C5, SDR9C7, SEL1L3, SELENOM, SELP, SELPLG, SEMA3B, SEMA3F, SEMA5A, SEMA6B, SEPTIN3, SERAC1, SERHL2, SERINC5, SERPINB10, SERPINB2, SERPINE2, SERPINF2, SERPING1, SERTAD1, SETBP1, SFMBT2, SFN, SH2B2, SH3BP2, SH3GL3, SH3RF2, SH3TC1, SHANK2, SHC4, SHD, SHISA9, SIAE, SIRT4, SIX2, SLAMF1, SLAMF9, SLC10A1, SLC11A1, SLC15A1, SLC16A12, SLC16A14, SLC17A9, SLC19A1, SLC20A2, SLC22A12, SLC22A16, SLC22A17, SLC22A23, SLC24A1, SLC25A30, SLC25A35, SLC25A4, SLC25A42, SLC25A47, SLC26A7, SLC27A1, SLC27A4, SLC27A6, SLC2A12, SLC2A9, SLC34A3, SLC35E4, SLC35G1, SLC38A11, SLC38A3, SLC41A1, SLC41A2, SLC43A2, SLC43A3, SLC45A3, SLC45A4, SLC49A3, SLC4A1, SLC4A8, SLC5A5, SLC67A1, SLC6A12, SLC6A9, SLC71A2, SLC7A4, SLC9A4, SLCO4A1, SLFN5, SLIRP, SLIT2, SMAD6, SMAP1, SMCO3, SMCO4, SMG1, SMIM1, SMIM5, SMOC1, SMOC2, SMU1, SNRNP48, SNRPG, SNTB2, SNX29, SNX32, SORBS2, SORL1, SOX18, SOX5, SOX6, SP140, SP6, SPAAR, SPACA9, SPARCL1, SPATA18, SPATA6L, SPC24, SPDYA, SPEG, SPESP1, SPHK1, SPINK2, SPINK5, SPINT1, SPIRE2, SPMAP2, SPMIP1, SPMIP10, SPMIP11, SPMIP9, SPOCD1, SPOCK2, SPP1, SPP2, SPRYD3, SPRYD7, SPSB4, SPTB, SPTSSA, SPX, SRCIN1, SRGAP3, SRI, SRM, SRR, SRXN1, SSBP2, SST, ST18, ST6GALNAC2, STAG3, STAP2, STAR, STARD4, STAT4, STEAP3, STIM1, STK3, STK33, STK36, STMP1, STOML1, STRC, STX11, STYK1, SUGCT, SULT1B1, SULT2B1, SURF6, SUSD3, SUSD4, SVEP1, SYCP1, SYCP2, SYCP2L, SYN2, SYNC, SYNE1, SYNE2, SYNJ2BP-COX16, SYNPO2L, SYT1, SYT12, SYT16, SYT7, SYTL1, TAC3, TACC2, TAMALIN, TANC2, TBATA, TBC1D12, TBC1D32, TBCD, TBCK, TBKBP1, TBPL2, TC2N, TCEA2, TCF4, TCF7, TCHH, TCTN3, TECPR1, TECTA, TEKT2, TEX46, TEX9, TFF3, TGDS, TGFBI, TGFBR1, TGIF2, TGM1, TGM2, THBS1, THEM5, THEMIS2, THNSL2, THOP1, THSD7A, TIE1, TIGAR, TJP3, TLCD5, TLE2, TLL1, TLR2, TLR3, TM4SF1, TM6SF2, TMA7, TMC1, TMC5, TMC7, TMC8, TMCO4, TMED3, TMEM116, TMEM140, TMEM14A, TMEM182, TMEM190, TMEM198, TMEM212, TMEM216, TMEM217, TMEM231, TMEM25, TMEM44, TMEM59L, TMEM61, TMEM63A, TMEM74B, TMEM82, TMEM92, TMOD4, TNFRSF4, TNFSF10, TNFSF13B, TNFSF15, TNNC2, TNNI2, TNNT1, TNNT2, TNNT3, TNRC6B, TOMM34, TOP1MT, TP73, TPCN1, TPH2, TRAM2, TRAP1, TRAPPC2L, TREM1, TREML1, TREML2, TRIAP1, TRIB2, TRIL, TRIM17, TRIM45, TRIM60, TRIM63, TRIM66, TRIM69, TRIML2, TRMT6, TRMT9B, TRPS1, TRPV1, TRPV3, TRPV5, TSACC, TSGA13, TSKS, TSPAN33, TSPAN5, TSPAN9, TSSK3, TTBK2, TTC21B, TTC28, TTC3, TTC36, TTC39A, TTC7B, TTI2, TTLL1, TTYH1, TTYH2, TUBA1A, TUBA8, TUBB2B, TUBB4A, TULP4, TUSC1, TXNL1, UAP1, UBD, UBE2D1, UBL3, UBR4, UCHL1, UCK1, UCK2, UCN, UGT2A3, UGT8, UNC80, UPK3A, UPP1, UQCRB, USH1G, USP2, USP34, UTRN, UVSSA, VAMP5, VASP, VAT1L, VAV3, VAX2, VCAM1, VEGFA, VILL, VKORC1L1, VLDLR, VPS13D, VWA1, VWF, WARS1, WASF3, WASHC1, WASHC3, WDFY3, WDPCP, WDR27, WDR3, WDR62, WDR72, WDR74, WDR89, WDR91, WFDC2, WIPI1, WNT3A, WNT5A, WNT7A, WRAP53, WWC1, WWOX, XAF1, XDH, XRCC4, XRN1, XRRA1, XYLT1, YBX2, YEATS2, YEATS4, YJEFN3, ZBTB20, ZBTB25, ZBTB37, ZC3H10, ZC3H11D, ZC3H12C, ZFAND2A, ZFP57, ZMYND12, ZNF239, ZNF266, ZNF292, ZNF326, ZNF345, ZNF354B, ZNF362, ZNF385A, ZNF397, ZNF436, ZNF438, ZNF451, ZNF462, ZNF483, ZNF521, ZNF648, ZNF677, ZNF689, ZNF691, ZNF827, ZSCAN22

Column: 12915_2021_1056_MOESM8_ESM.txt--Gene_name
Caption: than mouse (Additional file 1: Fig. S4A, B; Additional file 7). A total of 17**8**  Additional file 8. TPM-based human versus rhesus placenta DEGs
Genes (1783): AADACL2, AADAT, ABCA5, ABCB4, ABCB6, ABCB8, ABCB9, ABCC3, ABCC9, ABCD3, ABHD12B, ABHD3, ABI3BP, ABLIM1, ABTB2, ACACA, ACACB, ACAD9, ACADVL, ACAP1, ACHE, ACKR4, ACOT6, ACOX3, ACP3, ACP5, ACSM4, ACTA1, ACYP2, ADAM12, ADAM21, ADAMTS18, ADAMTS19, ADAMTS6, ADAMTS7, ADAT1, ADCK5, ADCY1, ADCY2, ADCY3, ADCY9, ADGRB1, ADGRE1, ADGRF3, ADGRG1, ADGRL3, ADGRV1, ADI1, ADORA2B, ADPRHL1, ADRA2A, ADRA2C, AFF1, AFF3, AFMID, AGK, AGO2, AGXT, AGXT2, AIFM2, AIFM3, AIM2, AIRE, AK8, AK9, AKAP19, AKNAD1, AKR1B1, ALAD, ALAS1, ALDH1L1, ALDH4A1, ALDOC, ALLC, ALMS1, ALOX5, ALPL, ALS2CL, AMHR2, ANGPT1, ANGPT2, ANGPTL4, ANGPTL7, ANK3, ANKMY1, ANKRD33, ANKRD33B, ANKRD53, ANKRD55, ANKRD6, ANKRD65, ANXA6, ANXA9, AOX1, AP1AR, AP1M2, APLP1, APOA1, APOBR, APOC1, APOD, APOM, AQP3, AREG, ARFGEF3, ARHGAP22, ARHGAP23, ARHGAP25, ARHGAP42, ARHGAP44, ARHGEF16, ARHGEF28, ARHGEF37, ARHGEF38, ARHGEF5, ARID1B, ARL11, ARL14EP, ARL3, ARL4D, ARL5A, ARMC12, ARMH1, ARNT2, ARPC5L, ARSA, ART5, ARTN, AS3MT, ASAH1, ASAP1, ASB2, ASB5, ASCL2, ASCL4, ASGR1, ASIC3, ASNS, ASPN, ASPSCR1, ASRGL1, ASTN2, ASXL3, ATF7IP, ATG9B, ATM, ATP10B, ATP10D, ATP1B1, ATP23, ATP2A1, ATP2C2, ATP5MF, ATP5MJ, ATP5PD, ATP6V1F, ATP6V1G1, ATP7B, ATP8B4, ATP9B, ATPSCKMT, ATRAID, ATXN1, AUTS2, AVIL, AZIN1, B2M, B3GNT7, B4GALNT2, BAALC, BAZ2B, BBOF1, BCAR1, BCCIP, BCL2L15, BDNF, BEST1, BICD1, BICDL2, BIK, BIN1, BIN2, BIRC6, BLNK, BLOC1S2, BLOC1S6, BMAL2, BMF, BMP6, BMP7, BOK, BPGM, BPIFB1, BRDT, BRICD5, BRWD1, BTLA, BTN3A1, C12orf56, C12orf75, C15orf62, C18orf54, C1GALT1, C1QC, C1QTNF4, C1QTNF7, C1orf185, C1orf21, C21orf58, C2CD3, C2orf72, C2orf76, C2orf92, C3orf52, C3orf62, C4orf33, C5orf34, C5orf63, C6orf163, C7, C9, C9orf152, CA10, CA12, CA8, CABLES1, CACNA1A, CACNA1C, CACNA1D, CACNA2D2, CACUL1, CALB1, CALHM4, CAMKK1, CAMLG, CAMP, CAP2, CAPG, CAPN12, CAPN5, CAPS2, CARD14, CARMIL2, CARNMT1, CASR, CATSPER4, CATSPERB, CATSPERZ, CBLN3, CBR3, CC2D2A, CCDC107, CCDC125, CCDC149, CCDC152, CCDC154, CCDC17, CCDC170, CCDC171, CCDC200, CCDC3, CCDC33, CCDC54, CCDC68, CCDC69, CCDC8, CCDC85C, CCDC88A, CCDC9B, CCK, CCL2, CCL28, CCNE1, CCR3, CCR7, CCRL2, CD14, CD244, CD28, CD300LG, CD38, CD48, CD52, CD5L, CD72, CD80, CD9, CDC26, CDC50B, CDH1, CDH2, CDH3, CDH8, CDHR5, CDK18, CDK20, CDK6, CDR2, CELSR1, CEMIP2, CENPT, CEP152, CEP350, CEP89, CERK, CERS3, CERS4, CETN3, CFAP144, CFAP418, CFAP54, CGA, CHAC2, CHAD, CHAF1A, CHCHD1, CHD7, CHD9, CHIT1, CHMP5, CHODL, CHP2, CHRNB1, CHRNE, CHST1, CHST2, CHST3, CHTF18, CIB1, CIDEC, CILP, CISD2, CITED4, CLCN2, CLDN1, CLDN11, CLDN19, CLDN3, CLDN4, CLDN5, CLEC3B, CLHC1, CLIC5, CLIP1, CLIP2, CLRN1, CLSTN1, CLSTN3, CLVS1, CMPK2, CMYA5, CNDP1, CNDP2, CNGA1, CNGB1, CNIH3, CNOT1, CNTN2, CNTN4, COASY, COL12A1, COL15A1, COL17A1, COL1A1, COL28A1, COL6A3, COL8A1, COLEC10, COQ7, CORO2A, COX20, COXFA4L2, CPED1, CPNE5, CPNE7, CPS1, CR1, CRABP1, CRABP2, CRACD, CREG2, CRHBP, CRIM1, CRISPLD1, CRLF1, CRMP1, CROT, CRX, CRYBA2, CSMD1, CSNK2A2, CSRP1, CST7, CTH, CTSH, CUBN, CUL7, CX3CL1, CXCL6, CXCR2, CXCR5, CXCR6, CYB561, CYBA, CYP19A1, CYP24A1, CYP2S1, CYP4B1, CYP8B1, CYRIA, CYSRT1, CYTL1, CYYR1, CZIB, DAAM2, DACT2, DAPK1, DAZAP1, DCP1B, DDC, DDIT4L, DDR1, DDX59, DDX60, DECR1, DEMA1, DENND3, DENND4C, DENND6B, DEPDC1B, DERL3, DGKG, DGKH, DGKI, DGLUCY, DHRS2, DIPK1B, DLEU7, DLGAP2, DLK1, DLX4, DMTN, DMXL2, DNA2, DNAAF1, DNAH1, DNAI1, DNAI4, DNAJB13, DNAJC17, DNAJC25, DNASE1L2, DNASE2B, DND1, DNER, DNHD1, DNMT1, DNPH1, DOCK2, DOCK4, DONSON, DPEP3, DPH2, DPM2, DPPA4, DQX1, DRC1, DRC10, DRD4, DSC3, DSTN, DTD2, DTX4, DUOX1, DUS4L, DUSP18, DUSP5, DYNC1H1, DYNC2H1, DYNLL2, DYNLT4, DYNLT5, DYRK4, DZANK1, ECHDC2, ECRG4, ECT2, EDNRB, EEF1AKMT1, EFCAB13, EFCAB3, EFHC1, EFHD1, EFNA1, EFNA2, EFNA3, EFR3B, EGFR, EIF2S2, EIF3G, EIF4EBP1, ELOA, ELOVL4, ELOVL5, EME2, EMP2, ENAM, ENPP1, ENPP4, ENPP5, EPB41L4A, EPB41L5, EPCAM, EPDR1, EPG5, EPHA2, EPHA3, EPHA4, EPHB2, EPHB3, EPHB4, EPO, EPS8, ERICH1, ERICH3, ERLEC1, ERLIN2, ERN2, ERP44, ESPN, ESYT3, ETAA1, ETV5, EXOC4, EXOC6B, F13A1, F3, FAAH, FABP3, FABP5, FADS3, FAH, FAIM2, FAM117A, FAM124B, FAM13A, FAM162A, FAM162B, FAM169A, FAM221B, FAM229A, FAM241B, FAM3C, FAM53A, FAM81A, FAP, FARSB, FAT4, FBN2, FBXO10, FBXO15, FBXO17, FBXO2, FBXO4, FCRL2, FCRLA, FCRLB, FGD2, FGD3, FGD4, FGD5, FGF1, FGF10, FGF7, FGFR4, FIGN, FKBPL, FLRT2, FLT4, FMN1, FMNL1, FMO3, FN3K, FNBP1L, FOCAD, FOSB, FOXF2, FOXO6, FPR1, FRAS1, FREM2, FRK, FRMD3, FRMD4A, FRMD4B, FRMPD1, FRYL, FSCN3, FSIP1, FSIP2, FURIN, FZD10, FZD3, FZD7, G0S2, GAA, GABRG2, GABRG3, GADD45A, GAL, GAL3ST4, GALNS, GAR1, GAS6, GCA, GCC2, GCGR, GCHFR, GCM1, GCN1, GCNT1, GDF6, GDPD1, GGACT, GHR, GINS1, GLB1L2, GLB1L3, GLDN, GLI3, GLIS3, GLRX5, GLS2, GM2A, GNA14, GNAI1, GNAT2, GNB3, GNB4, GNG5, GNL3, GNMT, GNRH1, GP1BB, GPAT3, GPATCH11, GPBAR1, GPC1, GPD1, GPR153, GPR155, GPR171, GPR183, GPR37, GPRC5C, GPRC5D, GPT2, GPX8, GRAMD2A, GRB10, GREM2, GRIK2, GRINA, GRIP2, GRK3, GRK5, GSDMD, GSTM2, GTF2H5, GTF2I, GTF3C5, GUCA2A, GUCY1A2, GULP1, GZMA, GZMK, H1-3, H1-4, H1-5, H1-6, H2AC21, H2BC14, H2BC7, H2BC8, H3C15, H3C7, H3C8, HABP4, HACD4, HAPLN2, HAPLN3, HARS1, HAVCR2, HCK, HDAC9, HDHD3, HECTD3, HECTD4, HECW2, HERC1, HHLA1, HIF3A, HIGD1B, HINT1, HINT2, HLF, HMBS, HMCN1, HMOX1, HNRNPA2B1, HOMER2, HOOK2, HOXA1, HPCA, HPDL, HPSE, HRH2, HS3ST1, HSD11B1, HSD17B1, HSD17B6, HSD17B8, HSF4, HSH2D, HSPA14, HSPA5, HSPE1-MOB4, HSPG2, HTR2B, HTRA3, HYAL1, HYAL4, HYPK, IAPP, ICAM1, ICAM4, ICAM5, ID3, IDO2, IFI27L2, IFI44, IFT46, IGDCC4, IGF1R, IGF2, IGF2BP1, IGFBP1, IGFBP5, IGSF10, IGSF9, IL11, IL12RB1, IL12RB2, IL18BP, IL1B, IL1R2, IL1RN, IL20RA, IL31, IL33, IL33R, IL34, IL36RN, ILDR1, ILDR2, INAVA, ING2, INHA, INHBA, INKA2, INO80D, INPP5D, INPPL1, INSIG1, INSIG2, INSR, INSYN2A, INTS10, IP6K3, IPPK, IQCN, IQSEC3, IRAG1, IRAK2, IRF7, IRGQ, ISG15, ISM2, ISYNA1, ITFG2, ITGA3, ITGA4, ITGA9, ITGAE, ITGB3BP, ITGB4, ITGBL1, ITIH4, ITLN1, ITPR1, ITPR2, ITPRIP, ITPRIPL2, ITSN1, IVNS1ABP, IZUMO2, IZUMO4, JAG1, JAK2, JAZF1, JCAD, JDP2, JMJD6, JPH1, JRK, JSRP1, KAT2A, KATNIP, KAZALD1, KCNAB3, KCNC4, KCNE4, KCNG1, KCNJ13, KCNJ5, KCNK4, KCNMA1, KCTD19, KDELR3, KDM5A, KIAA1328, KIAA1549L, KIAA1614, KIF17, KIF21A, KIF22, KIF26B, KIF27, KIFC3, KISS1R, KIT, KLF2, KLHL23, KLHL29, KLHL3, KLHL33, KLHL41, KLK10, KLK12, KMO, KNTC1, KRT12, KRT23, KRT5, KRT7, KRTCAP2, LAMC1, LAPTM4B, LARGE2, LBX2, LCA5L, LCK, LCLAT1, LCN12, LCN2, LDHD, LDLR, LDLRAP1, LEPR, LGALS4, LGI2, LGR5, LHX2, LIFR, LINGO1, LIPA, LIPF, LIPH, LIPI, LITAF, LITAFD, LLPH, LMBR1, LMO3, LNPEP, LNX1, LNX2, LOX, LOXL2, LPAR2, LPCAT4, LPIN1, LPP, LRBA, LRIF1, LRIG3, LRMDA, LRP1, LRP2, LRP5, LRP6, LRRC4, LRRC4B, LRRC66, LRRTM2, LRRTM4, LSS, LTB4R2, LTK, LYPD3, LYPD5, LYPD6, LYPD6B, LYST, LZTS1, LZTS3, MACF1, MACROD2, MAGI1, MAL, MAL2, MALL, MAMDC2, MANF, MAP1B, MAP2K1, MAP3K13, MAP3K9, MAPDA, MAPK10, MAPK8IP1, MAPK8IP2, MASP1, MAST1, MAST4, MBD5, MBOAT1, MBOAT2, MC1R, MCCC2, MCTP1, MEA1, MECOM, MED12L, MED8, MEF2B, MEGF6, MEI1, METTL1, METTL18, METTL25, METTL8, MGAT2, MGLL, MGP, MICU3, MINDY4B, MIOX, MIPOL1, MLANA, MLC1, MLH3, MLLT1, MME, MMP11, MMRN1, MMRN2, MNMIP1, MOCOS, MOCS2, MON1A, MORN2, MPHOSPH9, MPV17L2, MPZL2, MRGPRG, MRM1, MRNIP, MSC, MSI1, MSMB, MST1, MST1R, MTARC2, MTCL2, MTFR2, MTNR1B, MTO1, MTUS2, MUC15, MUC20, MUC3A, MYH14, MYH15, MYH3, MYH7B, MYH9, MYO1D, MYO1F, MYO7B, MYO9A, MYOZ1, MZB1, MZT1, NAA60, NAALADL1, NAALADL2, NAB2, NALCN, NAMPT, NANOS1, NANP, NAPRT, NAPSA, NAT14, NAV3, NBAS, NBEAL1, NCAM1, NCCRP1, NCEH1, NDC1, NDRG3, NDRG4, NECTIN1, NECTIN3, NEDD4, NET1, NEURL1, NEURL1B, NF1, NFATC2, NFATC4, NFIA, NFIB, NGF, NHERF1, NHSL1, NICOL1, NIPAL1, NIPAL3, NIT2, NKAIN3, NKAIN4, NKPD1, NLRC5, NLRP10, NME1-NME2, NMNAT3, NNMT, NOG, NOL3, NOP10, NOS2, NOS3, NOTCH1, NOTCH3, NOTUM, NOVA2, NOX4, NPB, NPFFR2, NPLOC4, NPR2, NPY2R, NR1D2, NR1I3, NR2F1, NRCAM, NRN1, NRP1, NRP2, NRSN2, NSMF, NT5C2, NT5E, NTPCR, NTRK2, NUBPL, NUDT1, NUP35, NXPE4, NXPH4, OAT, ODAD3, OGDHL, OGN, OLFM1, OMD, OMG, OPLAH, OPN3, OPRK1, OR14J1, OR51E1, OR52E4, ORC6, OSBPL10, OSBPL2, OSGIN1, OSGIN2, OSR2, OVCH2, OVGP1, OXTR, P2RX6, P2RY2, P2RY6, P3H2, PABPC4L, PACS1, PADI1, PAIP2B, PALB2, PAMR1, PAPPA, PAPPA2, PAPSS2, PARD3B, PARP14, PARP3, PARP6, PATJ, PCBD1, PCBP2, PCDH1, PCDH12, PCDH17, PCDH18, PCDHGB5, PCM1, PCNX2, PCOLCE2, PCP2, PCSK5, PCSK9, PDCD5, PDE10A, PDE3B, PDE4DIP, PDE6A, PDE6G, PDF, PDK2, PDPN, PDS5A, PDZD2, PEAK1, PECR, PEG10, PELI3, PFDN6, PFN2, PGAP6, PGF, PHACTR2, PHC3, PHF24, PHLDB3, PHOSPHO2, PHYKPL, PI16, PIEZO1, PIF1, PIGH, PIGK, PIGL, PIGM, PIGN, PIK3AP1, PIK3CD, PIP5KL1, PITPNM3, PITX1, PKD1, PKD2L2, PKHD1, PKIB, PKN1, PKP3, PLA2G10, PLA2G2A, PLA2G2D, PLA2G2F, PLA2G4A, PLA2G4E, PLA2G5, PLA2G7, PLAC8, PLAU, PLCB1, PLCD3, PLCD4, PLCG2, PLCL2, PLEK, PLEK2, PLEKHF1, PLEKHH1, PLK5, PLOD2, PLPP1, PLS1, PLXDC2, PLXNA2, PLXNB1, PLXND1, PM20D2, PMEL, PNMA8A, POLM, POLR2A, PON3, POP4, POR, POU2F1, POU2F3, POU6F2, PPDPF, PPIC, PPIH, PPM1J, PPM1L, PPP1R12B, PPP1R14A, PPP1R3C, PPP1R3E, PPP1R8, PRDM11, PRDM5, PRF1, PRKAR1B, PRKAR2B, PRKCB, PRKD2, PRKG1, PRKN, PRMT3, PROS1, PROSER3, PROZ, PRPF39, PRPSAP1, PRR29, PRRG2, PRRT1B, PRSS36, PRSS53, PRSS55, PSMB2, PTGDR2, PTGER3, PTGES2, PTGFR, PTGIS, PTH2R, PTN, PTPN14, PTPN3, PTPRD, PTPRJ, PTPRO, PTPRU, PTS, PTTG1IP, PTX4, QPCT, QPRT, RAB18, RAB20, RAB36, RAB38, RAB3A, RAB3B, RABGEF1, RAD51B, RALBP1, RALGAPA1, RALGPS2, RAMP1, RANBP17, RAPGEF4, RAPGEF5, RARRES1, RASEF, RASGRF1, RASGRP1, RASGRP3, RASL10B, RASSF8, RBM20, RBM43, RBMS3, RBP7, RC3H1, RCAN2, RCAN3, RCOR2, RDH10, RDH5, REC8, RECQL5, REDIC1, REEP1, REEP4, REEP5, REL, REP15, RET, REV3L, RFTN2, RFX3, RGCC, RGS12, RGS4, RHBDD2, RHOBTB2, RHOF, RIC3, RIMS2, RIN3, RITA1, RMDN3, RMI2, RNASE4, RND2, RNF122, RNF152, RNF19B, RNF208, RNF213, RNF227, RNF5, ROBO1, ROBO2, ROBO4, ROM1, RORA, ROS1, RPP40, RPS10-NUDT3, RRAS2, RSPH6A, RTN4RL2, RTP4, RUVBL2, RWDD1, RWDD2A, RYR1, S100A1, S100A13, S100A14, S100A16, S100A2, S100A6, S100A8, S1PR2, SAMD12, SAMD14, SAMD5, SASH1, SCEL, SCG3, SCGB1A1, SCGB3A2, SCIN, SCN2B, SCN4A, SCN9A, SCUBE2, SDC4, SDCBP2, SDK2, SDR16C5, SDR9C7, SEL1L3, SELENOM, SELP, SELPLG, SEMA3B, SEMA3F, SEMA5A, SEMA6B, SEPTIN3, SERAC1, SERHL2, SERINC5, SERPINB10, SERPINB2, SERPINE2, SERPINF2, SERPING1, SERTAD1, SETBP1, SFMBT2, SFN, SH2B2, SH3BP2, SH3GL3, SH3RF2, SH3TC1, SHANK2, SHC4, SHD, SHISA9, SIAE, SIRT4, SIX2, SLAMF1, SLAMF9, SLC10A1, SLC11A1, SLC15A1, SLC16A12, SLC16A14, SLC17A9, SLC19A1, SLC20A2, SLC22A12, SLC22A16, SLC22A17, SLC22A23, SLC24A1, SLC25A30, SLC25A35, SLC25A4, SLC25A42, SLC25A47, SLC26A7, SLC27A1, SLC27A4, SLC27A6, SLC2A12, SLC2A9, SLC34A3, SLC35E4, SLC35G1, SLC38A11, SLC38A3, SLC41A1, SLC41A2, SLC43A2, SLC43A3, SLC45A3, SLC45A4, SLC49A3, SLC4A1, SLC4A8, SLC5A5, SLC67A1, SLC6A12, SLC6A9, SLC71A2, SLC7A4, SLC9A4, SLCO4A1, SLFN5, SLIRP, SLIT2, SMAD6, SMAP1, SMCO3, SMCO4, SMG1, SMIM1, SMIM5, SMOC1, SMOC2, SMU1, SNRNP48, SNRPG, SNTB2, SNX29, SNX32, SORBS2, SORL1, SOX18, SOX5, SOX6, SP140, SP6, SPAAR, SPACA9, SPARCL1, SPATA18, SPATA6L, SPC24, SPDYA, SPEG, SPESP1, SPHK1, SPINK2, SPINK5, SPINT1, SPIRE2, SPMAP2, SPMIP1, SPMIP10, SPMIP11, SPMIP9, SPOCD1, SPOCK2, SPP1, SPP2, SPRYD3, SPRYD7, SPSB4, SPTB, SPTSSA, SPX, SRCIN1, SRGAP3, SRI, SRM, SRR, SRXN1, SSBP2, SST, ST18, ST6GALNAC2, STAG3, STAP2, STAR, STARD4, STAT4, STEAP3, STIM1, STK3, STK33, STK36, STMP1, STOML1, STRC, STX11, STYK1, SUGCT, SULT1B1, SULT2B1, SURF6, SUSD3, SUSD4, SVEP1, SYCP1, SYCP2, SYCP2L, SYN2, SYNC, SYNE1, SYNE2, SYNJ2BP-COX16, SYNPO2L, SYT1, SYT12, SYT16, SYT7, SYTL1, TAC3, TACC2, TAMALIN, TANC2, TBATA, TBC1D12, TBC1D32, TBCD, TBCK, TBKBP1, TBPL2, TC2N, TCEA2, TCF4, TCF7, TCHH, TCTN3, TECPR1, TECTA, TEKT2, TEX46, TEX9, TFF3, TGDS, TGFBI, TGFBR1, TGIF2, TGM1, TGM2, THBS1, THEM5, THEMIS2, THNSL2, THOP1, THSD7A, TIE1, TIGAR, TJP3, TLCD5, TLE2, TLL1, TLR2, TLR3, TM4SF1, TM6SF2, TMA7, TMC1, TMC5, TMC7, TMC8, TMCO4, TMED3, TMEM116, TMEM140, TMEM14A, TMEM182, TMEM190, TMEM198, TMEM212, TMEM216, TMEM217, TMEM231, TMEM25, TMEM44, TMEM59L, TMEM61, TMEM63A, TMEM74B, TMEM82, TMEM92, TMOD4, TNFRSF4, TNFSF10, TNFSF13B, TNFSF15, TNNC2, TNNI2, TNNT1, TNNT2, TNNT3, TNRC6B, TOMM34, TOP1MT, TP73, TPCN1, TPH2, TRAM2, TRAP1, TRAPPC2L, TREM1, TREML1, TREML2, TRIAP1, TRIB2, TRIL, TRIM17, TRIM45, TRIM60, TRIM63, TRIM66, TRIM69, TRIML2, TRMT6, TRMT9B, TRPS1, TRPV1, TRPV3, TRPV5, TSACC, TSGA13, TSKS, TSPAN33, TSPAN5, TSPAN9, TSSK3, TTBK2, TTC21B, TTC28, TTC3, TTC36, TTC39A, TTC7B, TTI2, TTLL1, TTYH1, TTYH2, TUBA1A, TUBA8, TUBB2B, TUBB4A, TULP4, TUSC1, TXNL1, UAP1, UBD, UBE2D1, UBL3, UBR4, UCHL1, UCK1, UCK2, UCN, UGT2A3, UGT8, UNC80, UPK3A, UPP1, UQCRB, USH1G, USP2, USP34, UTRN, UVSSA, VAMP5, VASP, VAT1L, VAV3, VAX2, VCAM1, VEGFA, VILL, VKORC1L1, VLDLR, VPS13D, VWA1, VWF, WARS1, WASF3, WASHC1, WASHC3, WDFY3, WDPCP, WDR27, WDR3, WDR62, WDR72, WDR74, WDR89, WDR91, WFDC2, WIPI1, WNT3A, WNT5A, WNT7A, WRAP53, WWC1, WWOX, XAF1, XDH, XRCC4, XRN1, XRRA1, XYLT1, YBX2, YEATS2, YEATS4, YJEFN3, ZBTB20, ZBTB25, ZBTB37, ZC3H10, ZC3H11D, ZC3H12C, ZFAND2A, ZFP57, ZMYND12, ZNF239, ZNF266, ZNF292, ZNF326, ZNF345, ZNF354B, ZNF362, ZNF385A, ZNF397, ZNF436, ZNF438, ZNF451, ZNF462, ZNF483, ZNF521, ZNF648, ZNF677, ZNF689, ZNF691, ZNF827, ZSCAN22
